Paper: PMC8042306
Source: Rummagene, which extracts columns of genes from supplementary tables. Genes are given as human symbols even where the study used another organism, and not in the table's order.

Column: gi-20065.nxml--Gene
Caption: which denotes the significant difference between two groups of samples viz., normal and HNSCC (**Table 3**)  Expression profile of genes interacting with Wnt11 in head and neck squamous cell carcinoma patientsFZD1FZD2FZD3FZD4FZD6FZD7FZD8DVL1DVL2DVL3
Genes (10): DVL1, DVL2, DVL3, FZD1, FZD2, FZD3, FZD4, FZD6, FZD7, FZD8
